Gene lists read by software from the paper's tables and supplementary files (Rummagene). Names were converted to human gene symbols, whatever the organism studied; row order is not kept.

Genes (6): TP73, BSG, EGFR, CD44, TP53, CDKN2A
Column: biomolecules-12-00606.nxml--Variable
Caption: score was the only biomarker with a significant relation with MTFS (p < 0.001) (**Table 2**)  Univariable analysis of the influence of variables in the oral malignant transformation-free survival using Kaplan–Meier curvesCD44CD147EGFRP53P73P63P16P16 TMNPodoplaninPodoplanin d

Paper: PMC9138639
